Paper: PMC6872490
Source: Rummagene, which extracts columns of genes from supplementary tables. Genes are given as human symbols even where the study used another organism, and not in the table's order.

Column: 41586_2019_1693_MOESM8_ESM.xlsx-Lycophytes_Monilophytes-MAPS_Index; 41586_2019_1693_MOESM7_ESM.xlsx-Lycophytes_Monilophytes-MAPS_Index
Caption: Fig. 8 and Supplementary Table 2. Comparing distributions of gene duplication times for each species1**6**  Supplementary Table 6 Summary statistics and power simulations with WGDs for 72 MAPS analyses. As with Supplementary Table 5, for each lineage in each MAPS tree percentages of subtrees with shared inferred gene duplications is reported along with expectations bases on simulations with 20% (or 15% for six selected analyses) paralog retention following WGDs. Tables contains the p-value for a one-sided Fisher’s exact test used to detect nodes with a significantly lower proportion of mapping subtrees compared to our simulation. Results are organized in tabs for each major green plant taxon
Genes (8): C12orf57, C2, C3, C4A, C5, C6, C7, C9
